Source: Rummagene, which extracts columns of genes from supplementary tables. Genes are given as human symbols even where the study used another organism, and not in the table's order.

Genes (6): TACSTD2, CLDN6, DLL3, KLRK1, CD274, ROBO1
Column: fimmu-14-1298683.nxml--Target
Caption: trials of CAR-NK cell therapy for solid tumors have been registered on ClinicalTrials.gov ( **Table 2**)  Registered clinical trials of CAR-NK cell therapy for treating solid tumorsNKG2DDLL3CLDN65T4PD-L1ROBO1TROP2PMSAanti-Mesothelin

Paper: PMC10755030
